Gene lists read by software from the paper's tables and supplementary files (Rummagene). Names were converted to human gene symbols, whatever the organism studied; row order is not kept.

Genes (14): ACLY, ALDOC, CUL2, DTYMK, EEF1E1, EIF2S3, EIF5, KRT19, MOS, MSN, RPL13, RPL26L1, RPS24, VARS1
Column: 12943_2022_1599_MOESM6_ESM.xlsx-Table_S4-Table_S6_List_of_possible_circSTX6-interacting_proteins_identified_by_mass_spectrometry
Caption: we carried out an RNA–protein RNA pull-down assay to identify the interacting proteins of circSTX**6**  Additional file 6: Table S6. List of possible circSTX6-interacting proteins identified by mass spectrometry

Genes (996): A1CF, A4GNT, AADAC, AASDHPPT, ABCC2, ABHD10, ABI3BP, ABO, ACAN, ACE2, ACER2, ACP5, ACSF2, ACTA2, ACTN1, ACTR6, ADAM12, ADAM19, ADAMTS12, ADAMTS2, ADAMTS4, ADAT2, ADD3, ADGRE2, ADGRG3, ADGRG6, ADGRG7, ADH1C, ADPRHL1, ADPRM, AEBP1, AGAP2, AGMAT, AGPAT1, AGR2, AIRIM, AKAP17A, AKAP19, ALDH1A1, ALDH1B1, ALDOB, ALG3, ALOX5, ALOX5AP, ALPK2, AMER3, AMPD3, ANAPC11, ANGPT2, ANGPTL2, ANK1, ANK3, ANKRD33B, ANKRD49, ANO7, ANTXR1, ANXA10, ANXA13, AOC3, AP3S1, APEX1, APLNR, APOC1, APOE, APOO, AQP11, AQP5, AQP6, AQP9, ARGFX, ARHGEF28, ARK2C, ARL11, ARL14EPL, ARL4C, ARRDC1, ARRDC2, ARSB, ASB3, ASCL5, ASH2L, ASIC4, ATF1, ATF3, ATF6B, ATG9B, ATOH8, ATP1B2, ATP5MC2, ATP6V1B2, ATP6V1C2, ATPAF2, ATXN1, B4GALNT4, B4GALT1, B4GAT1, BAG2, BAMBI, BASP1, BAX, BBC3, BBS10, BBS2, BCL2A1, BCL2L14, BEST4, BLOC1S1, BMP2K, BMP4, BMP6, BMP7, BMP8B, BPIFC, BRCC3, BTBD16, BTK, C11orf96, C12orf43, C15orf40, C16orf78, C18orf21, C1GALT1, C1QTNF3, C1orf115, C1orf174, C1orf74, C2orf72, C3orf80, C4A, C4BPA, C5AR1, C5orf46, C8orf74, C8orf82, CABP5, CACNG4, CALHM3, CALML4, CAPN6, CAPN8, CBLN1, CCDC183, CCDC81, CCL2, CCL24, CCL25, CCN1, CCN2, CCN6, CCND1, CCNG1, CCNO, CCR3, CCR4, CCR7, CCR8, CCT4, CD180, CD1C, CD1E, CD248, CD276, CD28, CD300E, CD69, CD83, CDC14B, CDC42EP2, CDC42EP4, CDC50A, CDCA7L, CDH3, CDKN1B, CDKN2AIP, CDON, CDYL2, CEACAM19, CEACAM3, CEMIP, CENPV, CEP162, CERS1, CES2, CFAP46, CFAP96, CHADL, CHI3L1, CHPT1, CHST11, CHST13, CIMIP2C, CLC, CLDN4, CLDND2, CLEC10A, CLEC5A, CLEC7A, CLNS1A, CLTCL1, CMBL, CNN1, CNPY2, COA5, COA8, COL11A1, COL12A1, COL15A1, COL1A1, COL1A2, COL22A1, COL27A1, COL2A1, COL3A1, COL5A1, COL5A2, COL6A3, COLGALT2, COPS3, COQ8B, COX11, COX19, COX7C, CPO, CPS1, CPSF4, CPVL, CRBN, CREB3L1, CREB3L3, CRISP2, CRISP3, CRK, CRLF2, CRP, CRYBA1, CRYBG2, CSF3R, CTDNEP1, CTHRC1, CTNNAL1, CTSH, CTSK, CXCL1, CXCL3, CXCL5, CXCL8, CXCR1, CXCR2, CXCR4, CYP17A1, CYP2C19, CYP2C9, CYP2R1, CYP2S1, CYSTM1, CYTH4, DAB2, DAND5, DCAF8, DCSTAMP, DCUN1D5, DDC, DEFB123, DEPDC4, DHRSX, DHX35, DIO3, DKKL1, DMAC2L, DMBT1, DNAH17, DNAJC19, DOCK2, DOCK8, DOK1, DOK3, DPH7, DPY19L4, DRD1, DSE, DSG2, DSG3, DUSP21, DUSP4, DUT, EBP, ECI2, ECM1, ECRG4, EDA2R, EDAR, EDEM3, EEF1D, EGFL6, EGR2, EGR3, EHD4, EIF4A2, ELF5, ELP2, EMILIN1, ENC1, ENGASE, ENTPD2, ENTPD7, EPHB2, EPHX4, ERBB3, ERCC5, ERI3, ERLIN1, ESM1, ESPN, ETFDH, ETFRF1, ETNK1, EXD1, EXOC3L4, EYA2, F2RL1, F8A1, FABP1, FABP3, FAHD2B, FAM117B, FAM135A, FAM13A, FAM161B, FAM170B, FAM177B, FAM180A, FAM194C, FAM216B, FAM221A, FAM222A, FAM9B, FAP, FBRSL1, FCRL5, FDXR, FER1L6, FEZF1, FFAR2, FGB, FGD3, FGD4, FGF21, FHDC1, FIGN, FILIP1L, FJX1, FKBP1C, FLNA, FLNC, FLRT1, FLRT3, FLVCR1, FMO5, FOXP3, FPGT, FPR3, FRMD6, FRS3, G0S2, GABRP, GALNT14, GALNT17, GALNT3, GALNT6, GAS2L3, GATA5, GATB, GBX2, GCNT1, GEM, GEMIN7, GEMIN8, GFPT2, GFRA1, GGNBP2, GIN1, GIPR, GJA1, GJA3, GJA5, GJB3, GJB4, GJB5, GJB6, GK, GKN1, GKN2, GLDN, GLIPR2, GLT1D1, GNA11, GNA15, GNB4, GOLPH3L, GPATCH1, GPNMB, GPR155, GPR65, GPR68, GPR84, GPR88, GPRC5B, GPSM3, GRB14, GREM1, GRK1, GRM7, GTF2IRD2, GTPBP3, GUCA2A, GUCY2C, H1-1, H1-2, H1-7, H4C6, HACL2, HAND2, HAVCR1, HDAC10, HEMK2, HHIPL1, HIF1A, HIF3A, HIGD2B, HLA-F, HLX, HMGCS1, HMOX1, HMX2, HNF1A, HOXB8, HPGD, HRAS, HRNR, HS3ST2, HSD17B6, HSPA4L, HSPB3, HTRA4, HUS1B, IBSP, ICOS, ICOSLG, IFI6, IFIT1, IFNE, IFNGR2, IFNL1, IGSF11, IL12B, IL1A, IMPACT, INHBA, INKA2, INO80E, INSC, IQGAP2, IRF5, ISM1, ISX, ITGA11, ITGA5, ITGA8, ITGB4, ITLN1, JOSD2, JTB, KANSL1L, KAT2B, KBTBD7, KCND2, KCNH4, KCNJ13, KCNJ3, KCNK5, KCNMB1, KCNT1, KCTD1, KHDC1, KIAA1217, KIF21A, KIF5A, KLHDC2, KLHL6, KRT17, KRT36, KRT6A, KRT6B, KRT80, KRTAP5-10, KYAT3, LACC1, LANCL1, LAT2, LBX2, LCP2, LDHD, LEMD1, LGR4, LGR6, LIF, LILRB3, LIMS3, LLPH, LMTK1, LOX, LOXL1, LRIG3, LRP8, LRRC19, LRRC30, LRRC31, LRRC52, LRRC55, LRRC66, LTBP4, LXN, LYPD3, LYRM7, MAB21L4, MAGEA4, MALT1, MAMDC4, MAP4K2, MAPK8IP3, MBOAT1, MBP, MCEMP1, MCOLN3, MDM2, MECOM, MED20, MED4, MED9, MEFV, METRN, METTL14, METTL16, MFAP2, MGAT4B, MICAL2, MIEN1, MMP2, MMP8, MNDA, MOSMO, MOSPD3, MRGPRD, MRPL18, MRPL2, MRPL41, MRPS34, MSC, MSS51, MSX2, MTA1, MTAP, MTNAP1, MTTP, MUC5AC, MUCL3, MUSTN1, MX2, MXI1, MXRA5, MYADM, MYH11, MYH9, MYL11, MYLK, MYO18A, MYO1A, MYOD1, MZF1, NAP1L1, NAT14, NAT9, NCCRP1, NCF2, NDUFA11, NDUFV3, NEB, NECAB3, NEIL1, NFAM1, NFKBID, NINJ2, NKD2, NKX6-2, NLGN3, NLRP8, NME2, NOC3L, NOD2, NOL7, NPDC1, NPIPB11, NR2F1, NR2F6, NR3C2, NR4A3, NREP, NSMCE3, NSUN3, NTPCR, NTRK1, NUAK1, NUDCD2, NUDT12, NUDT16, NUDT3, NUP62CL, NXF3, OARD1, OCLN, ODAM, OLR1, OR11H6, OR13C9, OR2B2, OR4F21, OR56A3, OR5BS1, ORC5, OSM, OTC, OTOF, OTOP3, OXTR, P2RY1, P3H1, PABPN1, PAGR1, PAQR8, PCDHA11, PCDHA13, PCDHB16, PCDHB8, PCDHB9, PCDHGA5, PCID2, PCNP, PDE1B, PDE4B, PDHA2, PDLIM3, PDPR, PECAM1, PENK, PGAP4, PGPEP1, PGRMC2, PHACTR1, PHOSPHO2, PHTF2, PIK3R5, PILRA, PIM1, PITX2, PKIA, PKP1, PKP2, PLA2G7, PLAU, PLCE1, PLCH1, PLEKHD1, PLEKHH1, PLEKHO2, PLK3, PLLP, PLN, PLPBP, PLPP4, PLPP5, PLXNA4, PLXNC1, PNPLA1, POLN, POSTN, POU3F2, PPCS, PPEF1, PPFIBP2, PPM1M, PPP2R2C, PRAG1, PRAMEF1, PRAMEF14, PRAMEF19, PRKAB1, PRKAB2, PRKX, PRLR, PRMT2IP, PRPSAP2, PRR23E, PRRT2, PRRX1, PRSS35, PRSS41, PRSS51, PSAPL1, PSAT1, PSMB10, PSME4, PSMG4, PTAFR, PTCH1, PTGER1, PTGR2, PTGR3, PTK7, PTPRO, PYDC2, PYGO2, PYROXD1, QDPR, RAB11FIP1, RAB23, RAB27B, RARA, RASSF6, RBM14-RBM4, RBM3, RBM43, RCHY1, RET, REXO4, RFFL, RFLNA, RGPD4, RGS16, RGS4, RGS9, RHOD, RIGI, RMDN1, RMND5B, RNASEH2C, RNF175, RNF208, RNF212B, RNF43, RP1, RP1L1, RPAIN, RPH3AL, RPRD1A, RPS19, RPS23, RPS27, RPS29, RPS8, RSAD2, RUBCNL, RXYLT1, S100A14, S100A9, SAA2, SACK1C, SAT2, SCEL, SCGB3A1, SCIN, SCN7A, SCN9A, SDR39U1, SDS, SEC14L4, SEC22B, SELENBP1, SELENOP, SELENOS, SELENOV, SEMA3B, SEMA4B, SEMA4G, SERPINB7, SERPINE1, SERPINH1, SH2D7, SHISAL1, SHLD1, SIGLEC7, SIGLEC8, SIRPA, SIRPB1, SIX6, SLC13A5, SLC25A19, SLC25A29, SLC28A2, SLC2A14, SLC2A3, SLC35A1, SLC35D2, SLC35F1, SLC37A2, SLC43A2, SLC45A3, SLC60A1, SLC6A8, SLC9A3, SLITRK1, SLN, SMIM10L2A, SMIM20, SMPD3, SMUG1, SNAPC3, SNTN, SNX32, SNX4, SOX2, SP4, SPAG1, SPANXN5, SPDYE16, SPDYE3, SPHK1, SPHK2, SPIB, SPMIP5, SPOCK1, SPON2, SPPL2B, SPRR1B, SPSB4, SPTSSB, SQLE, SRF, SSTR1, ST3GAL1, ST6GAL2, ST6GALNAC1, SULF1, SULT1C2, SYCP3, SYNJ2BP, TAGLN, TAS2R1, TAS2R5, TBC1D26, TBCEL, TC2N, TCFL5, TCHH, TCTN2, TDRD1, TEAD3, TEKT4, TENM2, TEPSIN, TFAP4, TFDP2, TFF1, TFF2, TGFA, TGFB3, TGFBR1, THBS1, THBS2, THRB, THY1, TIGD1, TLCD3A, TLE5, TLR9, TM4SF5, TMED10, TMED7, TMEM128, TMEM14A, TMEM154, TMEM17, TMEM171, TMEM181, TMEM187, TMEM203, TMEM207, TMEM244, TMEM50B, TMEM52B, TMEM65, TMPRSS12, TMPRSS15, TNFAIP2, TNFAIP3, TNFAIP6, TNFRSF13C, TNNC1, TNNI1, TNS4, TOM1, TOM1L2, TOMM7, TOMM70, TOP6BL, TOR4A, TOX, TPGS1, TPM4, TPRA1, TPRG1, TRAPPC1, TREM1, TREML1, TREML2, TRIB1, TRIM29, TRIM41, TRIM46, TRMT44, TRNP1, TRPM6, TTBK1, TTF1, TUBA1A, TUBB2A, TUBB2B, TUBB3, TULP2, UBE2QL1, UBE3D, UCHL5, UFM1, UNC5A, UNC5B, UPB1, UPK1B, UPK2, USP13, USP29, USP54, VCAN, VDR, VIPR1, VNN1, VNN2, VSIG1, WDR18, WDR5B, XIRP1, XRCC3, ZBTB32, ZBTB41, ZC3H12A, ZFP3, ZFPM1, ZKSCAN4, ZNF114, ZNF134, ZNF14, ZNF202, ZNF215, ZNF221, ZNF223, ZNF226, ZNF232, ZNF324B, ZNF331, ZNF337, ZNF34, ZNF341, ZNF350, ZNF396, ZNF397, ZNF420, ZNF439, ZNF480, ZNF485, ZNF486, ZNF514, ZNF517, ZNF528, ZNF561, ZNF57, ZNF577, ZNF585B, ZNF700, ZNF701, ZNF707, ZNF791, ZNF84, ZNF844, ZNF888, ZNF91, ZSCAN26, ZSCAN30, ZSWIM9
Column: 12943_2022_1599_MOESM3_ESM.xlsx-p_0_05-Unnamed_1
Caption: the genome. The sequencing results of all differentially expressed mRNAs are shown in Table S**3**  Additional file 3: Table S3. The RNA-seq results of all differentially expressed mRNAs in five pairs of T4 patients with different survival time

Paper: PMC9158112
